Paper: PMC10151360 (part 2 of 2)
Gene lists read by software from the paper's tables and supplementary files (Rummagene). Names were converted to human gene symbols, whatever the organism studied; row order is not kept.

Column: mmc8.xlsx-DEGs_of_HC_PBMC-gene
Caption: Multimedia component 8
Genes (2481): MTDH, BEX3, LGALS12, ZNF428, H2AJ, RPL7A, EMC7, GMFG, COMMD3, SYNRG, R3HDM4, SRSF8, CA2, M6PR, PKN1, RPS12, PYHIN1, CTDSPL, GPCPD1, GAS7, TMEM134, CPPED1, NUDT3, LPCAT1, GIMAP4, CAPN2, CMTM5, HHEX, SSR3, SSBP4, CPVL, JUND, MBD2, RAB10, FOS, PTPRE, ARPC4, ACBD3, ITGA4, DAB2, PLA2G12A, RILPL2, NAGK, NFE2L2, ADAM10, ZFAND5, AQP3, UXS1, TMED2, GNAI2, ATP5MF, CNOT6L, CCDC186, ERGIC3, TAP1, SDF4, TBL1X, CELF1, OXA1L, PTPRC, CD55, GNB2, SYNE2, PRPF38B, ANKRD11, CCDC69, PPBP, YWHAQ, TRIM38, FBXO9, PRKACA, BAZ2B, GBP2, LRBA, OAZ2, P2RY8, UBC, BLK, ARPC5, FADS3, PARVG, HOPX, SRPK2, MT-ND4, HADHB, FTL, COX5A, COBLL1, CORO1B, ARPC3, RPL7, ODF2L, SNX22, SERINC5, JTB, ATOSA, TMCO1, CYBA, CTSA, GADD45B, MT-CYB, APLP2, DGKD, APPL1, ATP6V1A, CMPK1, MEGF9, MEF2C, NFAM1, CCM2, CST3, ARHGAP4, ETS1, MGAT1, TEX264, GNLY, IRS2, LSM1, ARRB2, EEF1D, SAMD3, RNF181, PIP4K2A, DNMT1, GLTP, DUSP2, ARHGAP21, SEC14L1, RPL22L1, FLOT2, CALD1, ERBIN, FRMD3, MAT2B, PDE5A, COMT, ARF1, MGST3, KIAA0040, DRAM2, EIF5B, XPNPEP1, RPL3, TSPAN32, GAB3, RAB5IF, SYTL3, MT-ND5, GNAI3, SUMO2, TNFRSF13C, SH3BGRL, GOLGA7, TMEM165, SYNE1, PDIA6, GCC2, USP28, CHCHD2, MAP2K2, MYL12B, STUB1, NACC2, AGTPBP1, SLAMF6, AKAP13, LAIR1, RALY, EMP3, NDUFB1, ANTKMT, NBEAL2, MTPN, CD2BP2, MT2A, SPON2, NCK1, ATP6V0B, CD3G, MBD4, BBX, PCID2, FAM110A, GNA15, MAP3K1, SP140L, HLA-DPB1, LIMD2, PCBP2, UBE2I, MGLL, SUSD3, GLS, RAB11A, RACK1, FKBP2, C9orf72, PTEN, C1orf21, GTF2I, ARPC1B, RPS23, HIPK3, RALGPS2, ACRBP, ZC3H15, SMAP1, DAPP1, SMDT1, RPL13A, BCAP31, ABTB1, PCMTD1, KDM6B, RNF167, IRAK4, SYNCRIP, BRI3, ANKRD9, SELENOT, CTSH, ATP1A1, TNFRSF1A, UBE2V2, UBL5, CAMTA1, PPP1CB, MYL6, CYB5R1, HOOK3, LMO4, ARHGAP24, TAGLN2, MXD4, PDE7A, ARHGEF1, ITM2B, ARHGAP17, RPS27, LILRA5, DYNLT1, IFNGR1, HMGN1, BNIP2, ARHGAP18, PHACTR1, IKZF1, CCR6, MZT2A, ZFP36, PASK, DMTN, TAGAP, LILRB2, JMJD1C, DICER1, LY86, MZT2B, RAB4A, NDUFB10, SOD2, MYO9B, VAMP5, FDFT1, CAMK1D, WASF2, CMTM7, UQCR11, STMP1, RPS7, DSTN, SIRPA, RPS6, TYMP, TRAPPC10, XPO1, TERF2IP, BOD1L1, NAMPT, MAL, SOD1, RPL32, WDFY2, CD53, NDUFS6, TXK, GP6, KCNK6, GPR171, LILRB1, MEF2A, TPT1, SPTAN1, ORAI2, CCR2, SNRPD1, PIK3IP1, SEC11A, TMEM205, TST, CD320, EPS15, CDCA7L, GLRX, THOC3, HNRNPA3, VASP, TMEM63A, ROCK2, SMIM3, XRN2, HLA-DMA, CFAP97, RBM38, PLPP5, GCLM, TSPAN13, F2R, NCOA3, PIM1, TAX1BP3, LENG8, NAP1L4, HCST, STAB1, RGCC, PCDH9, TES, FRMD4B, ATRX, JAK1, USP16, NUCKS1, RNF19A, NRBP1, PTGER2, SHMT2, NCOR2, IMPDH2, H3-3A, CLEC2B, ATP6V1E1, ADRB2, LYL1, CCL5, FKBP8, RNF166, PROSER2, ZBTB38, RABAC1, SNX29, PNN, KIAA0319L, NFKBIA, CAP1, DPYD, DAZAP2, ATG16L2, CXXC5, ARMH1, SLCO3A1, TCL1A, AKAP9, PDLIM7, NUP88, SULF2, CFD, TMEM109, ASAP1, GMPR, NSRP1, ZNF652, DDX17, PPIA, TMPO, CASP3, SPCS2, DHRS7, CELF2, PFN1, PRDM2, PPP2R5A, TUBB1, CYTH1, CEBPD, PYCR2, SCPEP1, FKBP11, CERT1, FCGR3A, TMEM59, TSSC4, STK10, TLR4, CCNY, ETV6, NBPF19, VDAC1, CSTB, COMMD8, VMA21, RASSF5, GTF2A2, SERP1, TSPAN33, IRF8, H3-3B, ARAP1, ISCU, RAP1B, RHEB, SSH2, SYPL1, C19orf33, MED4, DCK, CD247, OGA, CTBP2, PRKACB, PRAM1, IRF2, RNASEH2B, PPDPF, TMOD3, DNM3, FKBP15, ADSS2, CEMIP2, TMA7, ABLIM1, GLIPR1, XRCC5, LGALSL, JUNB, PTPN22, LTBP1, AFF4, ELOB, MAP3K3, SEC62, CKLF, EEF2, PPP4C, PJA2, MDM4, RPL10, NAIP, SAMHD1, HIGD2A, PRDX6, KTN1, HEXB, CCND3, ELOVL7, ZNF107, SWAP70, PAX5, TBX21, DARS1, LGALS9, HADHA, RAB3D, MICOS10, ATP5IF1, TC2N, KMT2A, SCP2, RAB1B, SH3BGRL3, CENPT, PLXDC2, FCRL2, GYPC, RAB30, VPS35, RPS6KA1, CYRIB, NARS1, ATG3, NDUFA3, SLTM, OS9, PILRA, SLC44A2, RUNX3, LILRB3, FCHSD2, PXK, APOBR, CKAP4, VAPA, SKAP2, ANKRD44, CFL1, NDUFB7, S100A11, MLH3, SEMA4D, AP3B1, CLIC3, APBB1IP, MYBL1, UBA7, RABEP1, CFLAR, ASCL2, FYB1, RASA2, FCRL6, TMEM167A, ARAP2, CALM1, NCK2, TSTD1, RAB7A, GNG5, PPP1CA, LIMS1, NT5C, FCN1, KPNA4, ORAI1, TNFSF4, PTTG1IP, SUB1, GLCCI1, C12orf57, MIER1, FOXO1, CD8B, TBC1D10C, MAPK14, COX17, S100A4, TRAPPC3L, THAP12, PTPN2, PECAM1, COX5B, URI1, RAB9A, RPS8, HMGB1, CMTM3, RPL21, ARL6IP4, MRPS12, CD74, MAGOH, SRP54, TLE4, EPHX2, ZFAND6, RASSF4, BBLN, JAM3, TMEM179B, AP2M1, PICALM, CASP4, CASP1, PRKAG2, SNAP23, PGRMC1, DYNLRB1, PRKCH, CD99, PSMA3, AP1S2, ACTN1, WIPF1, IQGAP2, CYB561A3, MKNK2, CDC14A, CLTA, LRRFIP1, ANP32E, RPL26, MS4A6A, MAFG, RTN3, SLC11A1, UFD1, PCBP1, PDCD6IP, TASOR, CRIP1, KIAA0930, GRAP2, FXYD5, USP47, ARHGAP6, CCNL1, SLC38A2, STX11, SELENOH, CAMK4, TCF3, SH2D1A, CD2, PSMD8, DNAJC15, ACTR3, CEBPA, OCIAD2, SELENOM, BACH2, PBX1, TOMM7, FOSB, CXCL5, H1-4, HCK, NDFIP1, PHF21A, TLK1, IQGAP1, MORC3, CUX1, SRSF9, RPLP1, ID3, MFAP3L, LRP1, POLR2G, PLIN3, CD4, FES, COX7A2, IAH1, PAK2, DEK, UQCR10, CSNK1A1, FAM107B, ACAP2, SELP, RPL15, RASGRP2, TPM4, ARHGEF2, CLMB, UBXN4, SYNGR2, IL6ST, GPR155, EMC3, NEDD8, DSE, CALR, PGD, RPL4, RHBDF2, RPL10A, LAPTM4A, DEF6, S100A12, PSMC3, ZNF148, AKAP19, PNOC, CYB5B, ARRB1, CTSB, TMEM154, RCSD1, PTAFR, RPA1, OTUD1, ITGB5, SP110, EIF4E2, HMG20B, RPS24, CLEC12A, MT-ND3, MTURN, BTN3A1, ZAP70, ACP1, RPS14, CHP1, ZFP36L2, CLEC1B, NECAP2, HLA-DOB, EIF1AY, NUDC, MAN1A2, UBE2H, TACC1, CD84, ATP5MJ, EBP, FBL, VIM, SEC11C, GADD45GIP1, ITK, ARGLU1, HLA-DRB5, TMEM120B, SLA2, RNF157, HLA-DMB, RAP2B, SNX17, C20orf204, SYTL1, IL6R, ATP6AP1, DDX46, GATAD2A, SNX2, HDGF, LSM8, RPS3A, RAF1, COX7B, BANF1, OGFRL1, KRCC1, CCDC88C, NIN, ANKRD10, NUCLEOLIN, PAK1, NOTCH2, RPA2, NADK, LST1, DNAJB6, CDA, UBR4, CCDC12, GNG2, CNN2, CYTH4, ARID1B, RAC1, DYNC1H1, NLRP1, RASSF2, IQSEC1, BIN2, ATP6V1G1, MFSD1, RICTOR, RPL11, RBPJ, C12orf75, EAF2, SP3, CD3E, PSIP1, CNR2, CHD7, XCL2, CISD3, RPL18, CCL4, RPS29, CHMP7, SIPA1, STAT2, TNNC2, RORA, MX2, BCL9L, IFT25, SH3BGRL2, CCNI, ICAM2, HLA-DQA1, CD46, MEAF6, SMC6, NKG7, FDPS, THRAP3, SPPL3, CCDC88A, BCL11B, ZNF791, CD300E, TBCB, OTUB1, SLC2A3, STAT4, PRKCB, HINT1, ITGAL, TPD52, RPL35A, NIPBL, LYPLA1, TRAT1, STAT6, GPR183, RUBCNL, ARMCX3, USP15, GTF3C6, TAPT1, H2AC6, MIDEAS, CD93, MPEG1, SEC61G, DPYSL2, AIDA, PA2G4, NACA, LTB, LLGL2, CLIP1, KLF6, CDC42EP3, RIN3, RPL37, ADAM8, POLR2B, IL32, NINJ1, NDUFC2, TSC22D3, RBM6, PSME2, OSTF1, CD68, ACIN1, IFITM2, MMRN1, PCSK7, NMT2, COX6B1, VAMP2, NFKB2, NCF2, BIRC3, DEGS1, IDH2, USF2, BLVRB, PSMA4, PDXK, SEL1L3, NAAA, EEF1B2, GNAQ, ANXA6, LMAN2, VMP1, RO60, KDELR1, SH3YL1, NCOR1, FGR, SERPINA1, DIAPH1, IK, PLXNC1, NDUFS8, PLXNB2, PTPN12, PTPN18, RPL37A, TOMM20, ATP2B4, YY1, MT-ATP6, ATP6AP2, GTF3A, POU2AF1, HMGB2, ANXA2, CD28, WSB1, BCL6, SUPT16H, BUD31, RPS2, DMXL2, BST1, MMD, FOXP1, DDX24, PPP2R5C, GDI2, PRELID1, SNX5, GUCY1A1, CYP1B1, SLA, FCRL3, SPARC, NCOA7, NRGN, PPP3R1, INPP5D, C19orf38, CHCHD10, STAP1, PLEC, P4HB, BICD2, PSMB3, FBXL5, STING1, NAA16, MAML2, RNF141, GNB5, ARHGAP15, C16orf54, CAPG, AZI2, ARFGAP3, PARK7, RPS25, SERPINB6, CALHM6, ATOX1, ATP5F1C, RPL27A, RPS27A, TXNDC17, BCL2, GZMH, SLC7A7, RPS4X, LPIN2, AURKAIP1, PHF11, RHOF, OAZ1, CD79B, SCIMP, LSM2, MPIG6B, IER2, RASSF3, SNRPB, TAF15, CRBN, PDCD10, CTSW, INAFM2, ATP6V0E2, F13A1, EHD1, RHOH, ARL4C, STK17A, INPP4B, PLEKHF2, ITGA2B, SLC20A1, LCP2, LINS1, SCFD2, S100A10, CST7, LEF1, TUBA1B, TMEM160, PTGDR, PLBD1, PLCG2, ATP5PF, NFKBIZ, AKIRIN2, TPM3, SLC38A1, PTBP3, CD160, PRKCA, RGS10, PNRC2, HLA-DQB1, IL2RG, ARRDC3, CDK2AP2, POLR2K, DDOST, SORL1, UPF2, SRGN, CDC42SE2, C1orf162, GRK3, MSANTD3, CTDSP1, CIITA, TMEM140, PKIG, ACAP1, N4BP2L1, TGFB1, GFI1B, TAOK1, ARMCX6, TMEM91, RAB37, TESC, ZCCHC7, TMEM156, THEMIS, SMARCA5, RBM39, GK5, IPCEF1, INPP4A, ARF3, PLEKHB2, LYZ, CIAO2A, MCRIP1, HNRNPK, DYNC1I2, CARS1, RPL18A, GRINA, MACF1, TUT7, MYLK, IFNGR2, KLF4, HDDC2, RPL22, BROX, PHIP, TUBB4B, POLR2E, SLC24A4, RNF7, EZR, CDKN2D, UQCRH, C6orf62, MYC, TRAPPC2, MESD, SLAMF7, EIF3A, SRSF7, TRIM8, CNST, PRP4K, AKNA, IL4R, EGLN3, CLEC2D, LRRC25, HSP90AB1, MT1X, TRAPPC1, HGD, DENND2D, HLA-DPA1, YWHAB, COX6A1, WDR83OS, DCTN3, SMAP2, PSMB8, CDKN1A, PUM1, NDUFAF3, CD22, MYO1G, OGT, KMT2E, FGFBP2, NAP1L1, WBP2, EP300, GSN, HACD4, RASSF1, CCDC92, RPL34, SP100, CCR7, TNFRSF14, SPI1, BLOC1S2, ZNF581, AAK1, PTMA, DCAF7, TNFRSF1B, FUBP1, RGS2, PRKCD, RFC1, HSPA8, ACSL4, MANF, ATP5F1E, FKBP1A, S1PR1, PSMB1, PREX1, SELENOW, CORO1A, EFHD2, RAB31, RPS13, CXCR4, ANAPC11, SQSTM1, SYTL2, MYL9, STX8, PSMB4, FCMR, ATF7IP, ANXA5, FBXW5, GADD45A, RHOQ, GET1, ATF4, TGFBR3, MIDN, RPL12, H2AZ1, C1orf198, MYDGF, LY6G6F, MCUR1, NDUFA12, PYURF, PRF1, H2AC11, LY96, UTP6, SH3BP5, TGOLN2, TADA3, BATF, COTL1, EHD3, ASAP2, PITPNC1, ENKUR, SSR1, TNFAIP2, CD96, TXNIP, CANX, SIT1, RPSA, ATP1B3, PPM1G, PLAC8, JAML, ANPEP, ITGB1BP1, GPR65, CYB561D2, PLP2, LEPROTL1, MGAT4B, CYFIP2, PPP6R1, CMTM6, RPL13, POLR2J, PRRC2C, TECR, PSTPIP1, CERS2, SELENOF, DNAJC1, CEP78, FIS1, SARAF, MSN, KCTD12, PARP1, TWF2, RIPOR2, COPS6, PPT1, HMGN3, P2RX5, UTRN, TRAF5, P2RX1, ATF7IP2, IMPDH1, CFP, RPS19BP1, CDK5RAP2, HNRNPU, RUFY1, P2RY13, DAD1, PARVB, PPP1R14A, PSME1, BLOC1S1, MEIS1, TSC22D1, TNFRSF25, ATP5MK, PSMB2, ADAM19, NSA2, SKAP1, NT5M, LMNA, LAMTOR5, PTPN6, MT-ND1, CDC40, CCDC167, TSPAN18, MRPL20, SPIB, TAL1, IRF2BP2, MED13L, FKBP5, CD37, TRPS1, SAMD9L, SAV1, FCER1G, RB1CC1, CDC42SE1, ITFG1, SPOCK2, MAP3K11, MARCKSL1, SMIM5, RTF2, GUK1, BTG2, HSPA5, STARD3NL, ANP32A, PRKAR1B, SERPINB1, AMD1, KCNE3, LRP10, LTA4H, RERE, DGKZ, TMEM40, CAT, ST6GAL1, HSBP1, LAIR2, ANAPC5, MED10, HNRNPF, GNS, CAPZA1, RB1, DUSP22, NCOA1, SELENOK, RPN1, ADAR, ITPR1, INF2, RPS3, SRRM2, ARID5B, SATB1, CEPT1, SAR1A, ANKRD12, SMCHD1, EIF4A1, FLNA, IST1, SRPRA, CSNK1G2, YWHAH, QKI, KMT2C, MEPCE, H1-3, IL2RB, TCF7, RIOK3, LDHB, ATM, RPS6KA3, PPP1R7, ZGLP1, IKBKG, CD9, PNPLA2, ARID1A, MT-ND6, GP1BA, KLRF1, SPNS1, SAT1, JCHAIN, KLRG1, RNPEPL1, NOP10, CD7, GOLGA4, MAP1A, MKRN1, ATP6V1B2, PNMA1, RPL8, SNRPD3, CD72, COL19A1, CAPZB, CMIP, POLR2L, RAB2A, MNDA, CTSZ, NDUFB8, RPS5, LAMP1, SERF2, KLF13, PSMA7, IRAK3, BLCAP, CBLB, TKT, TALDO1, LCK, DBI, VPS13C, PLCB2, SCAF11, ZC3H13, ACTN4, EIF4B, LMO2, CIB1, IL17RA, P2RY10, VCP, SSBP3, ADAM28, IRF1, OGFR, FCRL5, FRG1, RASGRP1, STRBP, TPI1, ERV3-1, IFITM1, SNN, PHB1, PRDX1, HERPUD1, RNF11, KDELR2, NT5C3A, TSLIG1, TSPO, RPS20, RPL36A, EEF1A1, ZFP36L1, S100A8, PIN1, TMEM50A, PDGFA, B2M, HERPUD2, CD19, CD8A, WNK1, SHTN1, TMEM258, NOP53, TUBB, TFEB, WDR1, LYAR, CD3D, FRYL, S1PR4, WARS1, FURIN, RPLP2, FYN, FAM43A, SELENOS, SLC16A3, TMBIM4, CD226, OSTC, FAXDC2, GLO1, CD44, MCL1, FTH1, LRRN3, RAC2, BCL11A, NUCB2, CSNK1D, HMOX2, MLXIP, CHD1, LSM7, TMEM243, ZEB2, LNPEP, SULT1A1, RFLNB, TLE5, PAXX, SNW1, CIAO2B, RPS19, ANO6, PHKB, PSMD2, SPAG7, INKA1, RGS19, GAS2L1, GNPTAB, STX7, PRRC2B, ST13, EIF3L, CD164, RIT1, NFE2, SELPLG, RPL41, PHACTR2, MRFAP1, PDLIM1, HIF1A, ZFYVE21, MTSS1, CLTC, TMEM208, KIAA0513, CALM2, NUMB, ARLN, APP, RABGAP1L, PLEKHF1, ZBTB7A, LDLRAP1, TIMP1, TPP1, XIAP, CD83, GABARAPL2, KRTCAP2, LASP1, CTSD, MT-CO2, RBM47, SLFN5, HLA-B, PGP, CYLD, CHST12, LITAF, GIT2, SHFL, BEND2, GNB1, COX8A, CARS2, EIF4EBP2, TTC38, RPL19, HVCN1, ANXA1, MAP2K3, CHD4, RSBN1L, SFXN1, GSTO1, MIS18BP1, ME2, PARP8, SHISA5, PAFAH1B1, ENSA, PDLIM2, SPX, ATP2A3, TAOK3, ZNHIT1, ATP5ME, TSC22D4, SCN1B, MS4A7, PSMA5, LSM10, EIF4G2, PHPT1, SEC22B, BRD10, ALOX5, HLA-E, CNPY3, ADD1, ATP5PB, UBE2J1, CD300LF, G3BP2, SSNA1, DPM3, CHST15, UQCRB, LY6E, FAU, SPCS3, SNRPB2, SIRAL2, SH3BP2, CLTB, FAM3C, FAM111A, KLF2, CCDC107, EVL, FOSL2, HELB, RPS26, ITGA6, GPRIN3, SRP19, GP9, RNF130, WASHC4, MAP3K2, SIAH2, COPS9, SDHA, ALOX5AP, RPS11, KLRD1, HCLS1, FOXN3, TCOF1, BST2, PXN, DOCK2, VDAC3, BCL7A, ENTPD1, LBH, CTSS, TM9SF2, NENF, RPS4Y1, MYO1F, SGK1, HNRNPA1, PIAS1, RPL31, DBNL, CDV3, EPSTI1, ZNF185, DUSP1, RPLP0, SWI5, RAB8B, REEP5, RP9, DNAJB14, VNN2, RPL28, TAX1BP1, IFITM3, SON, NSD3, SLC25A37, CTSC, SLC40A1, AHNAK, RNF13, ZCCHC17, FLT3LG, SRP9, SYNGR1, NIBAN1, LPGAT1, UNC93B1, ANP32B, SLFN12L, ALDH2, UBAC2, PLSCR1, IFT57, CD47, LSM6, TRIM58, SASH3, TACC3, NCF1, BTN3A2, SPTLC2, BUB3, HLA-DRA, RRP7A, SPPL2A, SP140, HNRNPA2B1, CLEC4A, ECHDC1, MAP1LC3B, MRPL57, GNAS, PIM2, PLEKHA1, SSX2IP, EHBP1L1, RNF213, NDUFA5, SPN, LMAN1, SMARCB1, NIBAN3, FAM89B, GBP5, BNIP3L, CALM3, IFI27L2, MOB1B, MYD88, CHMP4B, ELOVL5, UQCRFS1, THEMIS2, COPB1, DERA, IGSF6, S1PR5, RPL36, PLEKHO1, HSP90B1, GZMK, MSRB1, LPP, CCS, PSTPIP2, XBP1, HEXIM2, NLRC5, MAP4K4, CCDC82, TMT1A, KIF5B, RTN4, PARP14, MRPL33, PPM1K, STX10, SCAMP2, CCDC85B, ADIPOR1, CCDC88B, MAPRE1, MAX, WAS, RETREG1, TCF25, CD302, NPTN, SPEN, RBMS1, TUBGCP2, EEIG1, HLA-A, MT1F, PCGF5, WTAP, AP2S1, ARL4A, ATP5F1D, ISG20, DOCK8, BIRC6, PPA1, NPM1, GAPDH, PITPNM2, CDK13, UQCRQ, ADGRG1, PPP1R12A, SCAND1, OST4, ITSN2, PTPRA, TMEM204, GLUL, ARPC5L, PLEKHA2, HEBP2, SSR4, SSBP2, H3C10, HNRNPM, VCAN, SFT2D1, RPL38, TMED10, COMMD7, SIPA1L1, HP1BP3, RPA3, GLA, POMP, ARF5, RNF149, SNX27, ITGB3, NABP1, ADAM17, MARCKS, ADAP2, ASAH1, RNF115, PILRB, APOBEC3C, REL, RBBP6, EVI2A, RPN2, PYCARD, XRN1, AP2B1, LACTB, ZNF92, C5AR1, AGFG1, LAT2, ADPGK, LAT, RAB8A, SAT2, SPSB3, ACSL1, ISCA1, ERICH1, RBM8A, PCSK6, ERP44, ZNF217, FCER2, UBB, ITGAX, NCF4, NAPA, FCGR2B, MRPS6, CREB5, MACROH2A1, POLR1H, RHOG, SRP14, TYROBP, SH3GLB1, EIF6, NFATC2, EIF3H, CCDC32, ISG15, BSG, SLC15A3, SPG21, UBE2R2, MAFB, UBE2L3, CLEC7A, FAM120A, ITGB2, TMX4, RAB29, SLC43A2, RPL24, ARHGEF3, SUPT4H1, CD86, NCR3, CAVIN2, CYBB, TBC1D22A, MCUB, MBP, GTPBP2, CDC42, BTLA, SYTL4, CD6, BLNK, RNH1, PTK2, MICU2, YBX1, MAP4, FHL1, MIEN1, ROCK1, GLOD4, PATL2, SAMD9, IKZF3, RPL14, BRD3, NEXN, ETFA, PRNP, ZNF106, NCKAP1L, TSHZ2, VPREB3, H2BC11, UCP2, ERN1, LGALS3, PHB2, CRTAP, PNISR, TOP2B, DERL1, MBNL1, PTCRA, THBS1, VPS4B, MAGED2, HNMT, CDC14B, JPT1, TNFAIP8, GLIPR2, MT-ND4L, PDE3B, GRK2, CSF3R, MYCBP2, CNTRL, RPS27L, HTATIP2, TUBA1A, LYPLAL1, CLIC1, RBX1, PSMB9, CLCN3, ARF6, TNFSF13B, BTK, LGALS1, AOAH, SH2B3, TANK, NASP, ZNF276, GRB2, LAPTM5, NUP214, TM9SF3, DYNC1LI2, USP7, HLA-DOA, HELZ, LTAP1, ERP29, CRAT, XAF1, RAB11FIP1, PSMD13, METTL8, KIFC3, S100A9, EIF3E, GIMAP2, MPP1, ARHGAP30, CRTAM, TINF2, BTG1, SF3B2, PGLS, TMEM14C, CHD3, FGL2, LLPH, LAMTOR2, MECP2, CD81, HSD17B11, MMP24OS, CSTA, SHKBP1, HM13, VCL, RPL29, VSIR, MT-ATP8, MPST, SIRT7, GASK1B, PDCD4, BASP1, ABHD17A, PSAP, EIF1B, SNX3, ENDOD1, NPEPPS, UBE3A, SF3B5, PRKAR2B, MRPL51, FCRL1, DAAM1, ARHGDIB, RNASE6, RCBTB2, RHOB, GPX4, SEC61B, ATP5MC3, FCGR2A, CEBPB, CAPZA2, SUN2, DNAJC7, NDUFA11, HLA-DRB1, CWC15, GIMAP6, BCL7C, BZW1, TERF1, FGD2, LCP1, PKN2, PDAP1, APBA2, CD36, SMC3, PBXIP1, TCEA1, TRIM22, NICOL1, SLC75A1, SH3KBP1, C1orf56, BACH1, RPL6, LFNG, COPA, CARD19, CD79A, BRK1, TMEM219, RBM5, MT-CO1, TUBA4A, CAMKK2, GSDMD, UXT, RPS9, RPL27, GSTP1, AIF1, ARHGAP26, MAPK1, GNG7, NELL2, IMP3, SNRPG, ILK, MLLT6, SRC, SNX10, TBXAS1, RBBP7, CYTIP, GRN, AGTRAP, VAV3, CYBC1, CAST, CD1D, RPL23, COPZ1, IL10RA, CSNK2B, OSCAR, RAB6A, LAMTOR4, PDZK1IP1, RCAN3, RBL2, EIF4EBP1, CAPNS1, DYNLL1, UPP1, CHMP4A, OSBPL10, SUMO1, TIMP2, OTULINL, MATK, EIF4G1, PYGL, MARK3, CD27, MOB1A, PTPRJ, CD69, COX7C, HSPA1A, BRD7, CHD9, NDUFS5, EID1, ZBED11, RPL17, DUSP6, DIP2A, SMOX, LCN2, IFI16, TRIP12, TMEM158, SRSF3, DR1, MYH9, DDX3X, FLI1, COX20, CLU, HECTD1, NDUFA6, LYST, RASAL3, SDCBP, PET100, PDIA3, VAMP8, CD52, UBE2F, TMED4, CEP350, DNAJC10, OFD1, ARHGAP9, RNASEH2C, GRK5, APOL6, RAP1A, BTN3A3, IDI1, ABCF1, ADK, STK24, CCNG2, RPL39, PRR13, RNASET2, ACAA2, GZMM, DOK2, LSP1, DNAJC8, STON2, PLEKHG3, AP1M1, RPL5, SET, ATP2B1, PRDX5, EIF3F, TMEM123, GGA2, ARFGEF1, TPST2, LBR, SUMO3, H2AC8, FGFR1OP2, RNF126, TXN, KLRB1, ENY2, MT-ND2, MXD1, NAA38, MYADM, GUCY1B1, ACTB, SVIP, TGFBI, LSM3, PRKAR1A, ADI1, TNIK, OXNAD1, PPP1R2, EIF2AK1, STOM, HSPA9, PAPOLA, IDS, GIMAP1, A1BG, SIGIRR, UBE2E3, QRSL1, EOMES, RSU1, LGALS2, NCOA4, PACSIN2, AGO4, ABCC3, CCDC50, TLR2, CHMP2A, SDF2L1, HRH2, VEGFB, RESF1, CD151, RHOC, MS4A1, ATP5MC2, BAG1, NFATC3, PPP1R14B, ASGR1, ADRM1, TRABD2A, ZYX, LAMTOR1, PTPN4, TNFSF10, ZBTB44, PSMB10, MIA2, PSMC4, RPS15, STMN3, ITM2A, PCM1, SQOR, FCGRT, RAB27B, GZMA, SLC39A3, PIK3AP1, SMIM14, AHCTF1, LRPAP1, HLA-C, RXRA, CTTN, POLE4, CX3CR1, POLR2F, AGPAT1, NUCB1, HSPB1, NOSIP, RPS18, CD14, ATP6V1F, PPP3CA, CD82, OSBPL8, PSMB6, THEM4, NUB1, LEPROT, CD200, UBA52, TRAF3IP3, FMNL1, CCNDBP1, PRR7, MOB3A, CTDNEP1, CD40, PPP1R18, CBX6, RBP7, MAPRE2, EVA1B, PHF20L1, FNBP1, TCIRG1, SPATA13, CHPT1, SNX6, MAP3K7CL, PTK2B, NUTF2, DRAP1, RER1, PRKD3, ARL6IP5, TMSB4X, RPS15A, RAB32, KDM5A, HLA-F, CORO1C, RPS21, UBE2L6, CXCR3, TMBIM6, PRR5L, TXNL4A, GSTK1, BCAS4, KCTD20, LSM14A, YPEL5, RPL30, S100A6, H1-2, NPC2, RPAIN, IFNAR1, FHIT, JUN, PTGS1, SHOC2, UQCRC1, SPINT2, ACTG1, GUCD1, CCR1, TSEN54, SMARCA2, TESPA1, ODC1, CCPG1, PCED1B, SYK, ENO1, MRPS34, SESN1, B4GALT1, KIF2A, RABEP2, UBE2D1, APOBEC3G, SNF8, CSNK1G3, ITGB1, RAB27A, LAMP2, HK1, SERINC1, METTL9, PADI4, CSK, SAP18, CD33, UBALD2, DNAJC3, ABI1, FAR1, ZMAT2, H4C3, IER5, TMC6, KLF10, GABARAP, BAZ1A, RNF125, INTS6, GIMAP7, FERMT3, STK38, SDF2, PLAAT4, TET2, DOK3, EVI2B, STX16, ID2, FPR1, YWHAE, PIK3R1, PRDM1, RGS18, SELL, UFC1, ARPC2, EMILIN2, ARIH2, BTF3, POLR3GL, ACTR2, TLR10, GCA, PRPF40A, IGF2R, TMEM230, RPS28, PPM1A, PLEK, ZNF385A, SETX, CARD16, ESAM, DDIT4, TPM1, RBBP4, MT-CO3, RHOA, CAMK2D, RDH11, RALBP1, GNG11, STK26, CIRBP, PRUNE1, LILRA2, ADGRE5, TIMM8B, PTP4A2, RPL23A, DNAJB1, PGAM1, PRDX2, MCTP2, MYL12A, CD180, CSDE1, CLDND1, ARL6IP1, USP8, CYB5R3, RIC3, CTNNB1, GNAZ, LMBRD1, BAX, PRMT2, CD40LG, OPTN, USP3, STXBP2, PEBP1, AFF3, CSNK2A1, DGKA, RASA3, MGAT4A, NHERF1, SRI, TCF4, CCSER2, LRRK2, ARPP19, NDUFS7, ITGB7, BCL2L1, NGLY1, MBOAT7, LYSMD2, TMBIM1, RAB5C, EMB, CMC1, CD63, PSMC6, CDC37, DOCK11, TSR3, ATP11A, ATP6V0D1, ADISSP, DECR1, PRR5, WAC, MGST1, PLEKHJ1, ZNF207, ARHGAP25, RECQL, TSPAN3, TFDP2, PIP4P2, ANKRD13D, LYN, TRAPPC4, PPP4R3A, CD24, ATP5F1B, NDUFA1, CSF2RA, ARHGDIA, ALOX12, APMAP, TUBA1C, HSP90AA1, RPL36AL, SSR2, WRNIP1, UBE2D3, RPS16, RPL9, KCNAB2, MINDY1, AKT1, PPIB, PGK1, NDUFB2, PRSS23, PF4, ITGAM, UHMK1, CYCS, PPP1R15A, FRAT2, GZMB, NIPAL3, ADA2, VPS36, PTPN7, CD300A, SNCA, TREML1, ABI3, CAPN1, H1-10, YBX3, CHMP1B, BANK1, PTPN1, UBL4A, PABPC1, APAF1, YWHAZ, BLOC1S6, RPL35, DENND10, SMCO4, BID, CASP8, MLLT3, IL7R, UVRAG, RPS10, TLN1, ATP6V0E1, TAPBP, COPE, POU2F2, MOB2, GAPT, FCRLA, TMED9, PKM, PLAAT3, CLDN5
